Paper: PMC9226417
Gene lists read by software from the paper's tables and supplementary files (Rummagene). Names were converted to human gene symbols, whatever the organism studied; row order is not kept.

Column: Table_1.DOCX-1-GeneName
Caption: in different neurodegenerative diseases like Alzheimer's Disease, Parkinson's Disease, frontotemporal dementia, and prion disease (**Supplementary Table 1**)  Click here for additional data file
Genes (53): APOC4, HTRA1, DSG2, GRIN3B, GRIN3A, DBN1, LRP6, EPHA1, SYNJ1, HSPG2, HIP1R, NEK1, SETX, A2M, PTK2B, SYT11, FBXO7, CAPN2, FIG4, CHAT, TM2D3, UNC5C, ATXN1, ATF6, ABI3, GALP, APLP2, SORL1, NOTCH3, TREML2, OPTN, ATXN2, NME8, AKT1, LRRK2, CR1, PON1, MS4A6E, CALML6, MAPT, ATP13A2, HTT, PHF1, BACE1, TMEM106B, ABCA7, APOE, GIGYF2, ALS2, CTSA, RIN3, BST1, CASP9
